Gene lists read by software from the paper's tables and supplementary files (Rummagene). Names were converted to human gene symbols, whatever the organism studied; row order is not kept.

Genes (6): IL2 IL10 TNF IL6 IL4 IL13
Column: nutrients-14-01266.nxml--Cytokine
Caption: blood samples were subjected to this analysis, 18 from V1 and 20 from V4 (**Table 3**)  Cytokine release after in vitro antigenic stimulation of infant whole bloodIL-1βIL-2IL-4IL-6IL-8IL-10IL-12IL-13IFNγTNF

Paper: PMC8952362
